Gene lists read by software from the paper's tables and supplementary files (Rummagene). Names were converted to human gene symbols, whatever the organism studied; row order is not kept.

Genes (11): PIGP, PIGK, PIGL, PIGV, PIGA, PIGW, PIGC, PIGM, PIGQ, PIGO, GPAA1
Column: supp_gks700_nar-00802-h-2012-File007.docx-1-Name
Caption: Supplementary Data

Paper: PMC3467087
